Paper: PMC12126731
Gene lists read by software from the paper's tables and supplementary files (Rummagene). Names were converted to human gene symbols, whatever the organism studied; row order is not kept.

Column: mmc1.docx-1-Protein
Genes (25): CXCL5, TNFSF8, CCL24, IL15, IL17A, IL10, CCL2, IL6, IL3, CXCL1, CSF1, IL5, CCL1, CXCL9, CXCL13, CCL3, PF4, IL7, IL2, ICAM1, CCL5, IL13, TIMP1, IL4, CCL17
